Paper: PMC7407233
Source: Rummagene, which extracts columns of genes from supplementary tables. Genes are given as human symbols even where the study used another organism, and not in the table's order.

Column: cells-09-01616.nxml--Gene
Caption: exon level, we identified 17 circRNAs that show indication of differential splicing of exons (**Table 1**)  List of host genes giving rise to circRNAs that show different internal exon composition when comparing HUVEC and hiPSC-CMs. Gene names with * additionally indicate that the exon-containing circRNA is known to be m6A-methylatedPRRC2CEPS15 *TBC1D8NDUFS1LRPPRCESYT2 *SEC62 *NOP14-AS1G3BP2CUL5 *STRN3USP7TCEA1ATP5F1C *RNF10WSB1SPAG9
Genes (11): G3BP2, LRPPRC, NDUFS1, PRRC2C, RNF10, SPAG9, STRN3, TBC1D8, TCEA1, USP7, WSB1
